Paper: PMC3847132
Gene lists read by software from the paper's tables and supplementary files (Rummagene). Names were converted to human gene symbols, whatever the organism studied; row order is not kept.

Column: 1471-2342-13-30.nxml--Unnamed_0
Caption: within the cervical multifidus with T1-weighted and fat/water separation MRI are presented in Table **4**  Mean MFI (C3-C7) from T1-weighted and 3D Multi-Echo GRE Imaging ((SD) [Range])C3C4C5C6C7TOTAL
Genes (5): C4A, C5, C3, C7, C6
